Paper: PMC8569917
Source: Rummagene, which extracts columns of genes from supplementary tables. Genes are given as human symbols even where the study used another organism, and not in the table's order.

Column: fonc-11-752604.nxml--E3
Caption: ligases, 31 have been reported to be related to the survival of patients ( **Table 2**)  E3s are significantly correlated with patients’ survivalPopulationASB13BCA2LuminalB: 1.41Basal: 1.25HER2+: 1.54Cbl‐bDFS: 0.616COP1Cullin7FBXL14FBXO11RFSMFSFBXO22DFS: 0.536GP78HACE1HectD1HERC4HRD1ITCHRFS: 3,455;DMFS: 1,609PPS: 351MARCH5ParkinPDZRN4DFS: 1.840RNF8RFS: 1.15DMFS: 1.43PPS: 1.22RNF144ARNF208SIAH2SKP2SCF-JFKBasal: 7.24TRAF6TRIM8TRIM11TRIM44UBR5UBR7WWP1UBE2OmRNA OS: 1.63DMFS: 1.54ArkadiaMDM2LuminalA: 1.5Basal: 0.69NKLAMPPIL2Smurf1Smurf2
Genes (41): AMFR ASB13 COP1 FBXL14 FBXL8 FBXO11 FBXO22 FBXO31 FBXO32 FBXW7 HACE1 HERC2 HERC4 ITCH MARCHF5 MDM2 MEX3C NEDD4 PDZRN4 PPIL2 PPP1R26 RNF111 RNF115 RNF144A RNF19B RNF20 RNF208 RNF41 RNF8 SKP2 STUB1 SYVN1 TRAF6 TRIM11 TRIM44 TRIM47 TRIM8 UBE2O UBR5 UBR7 WWP1

Column: fonc-11-752604.nxml--E3s
Genes (31): AMFR ASB13 COP1 FBXL14 FBXO11 FBXO22 GATM HACE1 HERC4 ITCH MARCHF5 MDM2 PDZRN4 PPIL2 RNF111 RNF115 RNF144A RNF19B RNF208 RNF8 SIAH2 SKP2 SYVN1 TRAF6 TRIM11 TRIM44 TRIM8 UBE2O UBR5 UBR7 WWP1
